Paper: PMC7393349
Source: Rummagene, which extracts columns of genes from supplementary tables. Genes are given as human symbols even where the study used another organism, and not in the table's order.

Column: 41598_2020_69494_MOESM4_ESM.csv--TFs_-_Ensembl
Caption: factors with binding profiles in the JASPAR27 database (n = 338, listed in Table **S1**)  Supplementary Table 1
Genes (337): ELF2, ELK1, ZGLP1, IRF5, HOXC4, ELK4, NFE2, MEF2A, TFEC, RORA, HSF4, KLF12, ERF, SREBF2, ETS1, SMAD5, POU2F2, SP1, FOXP3, KLF2, FOSB, HES6, TAL1, ETV4, IRF6, PBX2, NFYB, DLX3, EHF, ETV5, CEBPB, TBXT, KDM5B, DMBX1, NFIC, EPAS1, NFATC4, TP53, HSF1, POU6F1, SOX4, ETV7, MEF2D, SATB1, SMAD1, TFCP2, CREB1, RFX5, FOXO4, JUN, MNT, NRF1, TEAD4, ZHX2, SPIB, NR2C1, ZNF423, E2F8, REST, TFE3, FOXO1, NFATC1, BATF, KLF11, IRF1, EOMES, TRPS1, ZBTB7A, HLF, E2F4, VENTX, SMAD4, NFKB2, VDR, PAX5, CEBPE, E2F5, FOXK2, EBF4, MAFB, MESP2, ARNT2, NPAS2, MGA, EGR2, FOXJ1, PBX3, YY1, ETV3, HOXB4, GATA3, REL, CREBL2, KLF3, NKX3-1, POU2F1, PITX1, BATF2, CREB3, RARA, TCF3, SMAD2, STAT5B, HIC1, CREB5, SOX6, PBX1, PBX4, NFE2L3, STAT3, SPI1, NFATC3, FOXP4, NR3C1, TGIF2, ATF7, AHR, CREB3L1, ELF4, KLF1, ZNF143, FOXD4, LEF1, CEBPD, SOX8, SCRT2, MEOX1, KLF10, PRRX2, MLXIPL, JUNB, STAT6, TCF12, CLOCK, ZBTB18, ESRRA, FOXD2, HSF5, ATF3, USF2, MYCN, SOX7, E2F3, IRF9, HINFP, USF1, FOXO3, RUNX1, POU3F1, TCF4, SOX18, NFATC2, MLX, CREB3L2, GCM1, IRF4, FOXJ3, RREB1, NR2C2, KLF9, KLF7, FOS, ELK3, RFX1, HEYL, MTF1, TEAD2, TFAP2E, CREB3L4, ETV2, DDIT3, TP63, MAFF, ETV6, NRL, OLIG2, EBF1, GABPA, FOSL1, FOXK1, PKNOX1, ESR1, HIF1A, ELF3, MSC, ERG, RHOXF1, HES1, ARNT, EGR3, ASCL2, MYBL2, FOXP1, NPAS1, BATF3, MAFG, E2F2, RARB, NFE2L1, FOXN2, TCF7L2, EBF3, FOXN3, NR2F6, PAX8, CREM, SOX5, FLI1, BCL6, GRHL1, MEF2C, ATF4, TWIST1, NFYC, RUNX2, MAFA, STAT1, KLF5, TBPL1, RELA, FOXM1, ZEB1, ATF5, CEBPA, AR, RFX3, GATA6, DBP, FOXJ2, GATA2, NFIX, TBX19, NFIA, ZNF740, SMAD9, MAF, GMEB1, STAT5A, JDP2, ARID3A, EGR1, E2F1, TFAP4, SOX15, CEBPG, SP3, BMAL2, CTCF, PLAG1, PPARG, E2F6, NR1H3, RFX8, SOX13, POU5F1, FOXO6, BMAL1, SIM2, HSF2, RXRA, CREBZF, TCFL5, RFX2, NR1H2, HOXB3, TP73, PPARA, ZBTB7B, STAT2, MLXIP, E2F7, POU5F1B, STAT4, TBX3, IRF2, MAX, ZFHX3, IRF8, ETV3L, INSM1, GATA1, SRF, FOSL2, MYC, TBX21, ATF2, ELF1, TEF, SP4, SMAD3, DLX4, IRF3, TFEB, HOXB2, BACH1, NFKB1, RXRB, ZHX3, NFIL3, ZHX1, NFE2L2, NFAT5, PAX6, HNF1B, SMAD7, PRDM1, TBP, TCF7, MZF1, MITF, SREBF1, RARG, NR4A2, KLF4, SMAD6, TGIF1, NR3C2, ESR2, KLF16, ATF1, TFAP2A, BACH2, TBX6, FOXC1, GFI1, ZNF263, MAFK, POU5F2, JUND, BHLHE40, NFYA, ID2, IRF7, RFX7, RUNX3, ID3, TEAD3

Column: 41598_2020_69494_MOESM4_ESM.csv--TFs_-_HGNC
Caption: factors with binding profiles in the JASPAR27 database (n = 338, listed in Table **S1**)  Supplementary Table 1
Genes (334): TFEB, BHLHE40, FOXD2, GATA3, ETV5, MLX, KLF2, TEAD2, RUNX3, ASCL2, ID3, MAFG, ZNF263, EOMES, SOX8, TEF, HLF, TCFL5, STAT6, FOXO1, NFYB, GCM1, TAL1, MYC, TP73, NR3C1, CREM, VDR, SMAD5, RFX1, TBX21, IRF6, SMAD6, PRRX2, EBF1, MAFK, KLF9, FOSB, MAFF, FOXN2, GFI1, TCF4, E2F2, USF2, FOXD4, HOXB3, ERF, RARA, STAT1, ETS1, FOXP1, SPIB, ATF2, FOXJ2, CREB3L1, TCF7, FOXO6, FOXK1, BATF, HOXB4, SMAD2, NFATC1, HNF1B, CREBZF, RELA, SOX4, GRHL1, PITX1, SOX5, ATF1, MGA, MAX, TWIST1, PLAG1, HOXC4, MLXIP, STAT4, ETV6, ELK1, FOXJ1, EGR2, MITF, NFE2L3, ZGLP1, NRL, GABPA, GMEB1, ATF4, DDIT3, CEBPE, PRDM1, IRF4, ELF2, NR2C2, ZNF740, ZNF143, PAX8, DBP, NFATC2, KDM5B, TBX6, ESR1, HSF2, CEBPD, ELF4, FOXM1, MEF2C, TRPS1, KLF7, ZBTB7A, KLF12, SP1, KLF10, REST, FOXC1, GATA2, CREBL2, MZF1, DMBX1, NFE2L1, EGR1, NFIX, MEF2A, BCL6, NR1H3, USF1, SMAD3, TGIF2, SOX13, MTF1, ETV7, MAFA, CTCF, TFAP2E, TP63, ELF1, MESP2, POU2F1, PBX1, ERG, NFKB2, NFIC, IRF8, FOSL2, OLIG2, FLI1, KLF5, POU3F1, RORA, MEF2D, BACH2, FOXO3, JDP2, ID2, RFX7, SMAD1, E2F6, PPARA, RARB, CREB3L2, KLF4, EPAS1, HEYL, INSM1, RFX3, DLX4, ATF3, RHOXF1, IRF3, BATF3, ATF7, ZNF423, RXRB, HIF1A, REL, BATF2, IRF9, TFAP2A, SMAD4, E2F1, TFEC, ESRRA, TEAD3, CEBPA, HSF5, HSF1, NFAT5, ARID3A, TP53, NFYC, ESR2, HES6, SMAD9, SCRT2, NFYA, NFKB1, NR2C1, RFX8, HINFP, ZHX1, E2F7, CREB1, YY1, PKNOX1, RUNX2, SPI1, NFIA, NR3C2, IRF1, JUNB, EBF3, FOSL1, MSC, EHF, NR2F6, NRF1, ZBTB7B, ZEB1, CREB3, TCF3, AHR, KLF16, PBX4, SREBF2, MLXIPL, TBXT, TBP, ELF3, SRF, LEF1, AR, HIC1, EBF4, SATB1, ETV4, ARNT, VENTX, RFX5, FOXP4, ETV2, KLF11, ZHX3, IRF5, KLF1, TBPL1, TCF12, NPAS1, PBX2, SIM2, IRF7, GATA6, KLF3, CEBPB, PPARG, RARG, ETV3L, E2F5, ZFHX3, PBX3, RXRA, MYCN, NFATC4, POU5F2, STAT2, GATA1, RUNX1, POU2F2, MEOX1, POU5F1B, SOX18, E2F4, IRF2, MYBL2, FOXK2, RFX2, NPAS2, TGIF1, TBX3, E2F8, FOXP3, BACH1, ATF5, STAT3, TCF7L2, FOXO4, CEBPG, NFE2L2, NFATC3, NR4A2, ELK4, HSF4, MAF, ELK3, FOXN3, MNT, EGR3, CREB3L4, TFAP4, STAT5B, CREB5, TBX19, BMAL1, TEAD4, HES1, SMAD7, SOX6, ARNT2, POU5F1, SREBF1, FOXJ3, MAFB, E2F3, STAT5A, ZHX2, RREB1, FOS, SOX15, TFE3, PAX6, JUND, NFIL3, SOX7, CLOCK, TFCP2, SP3, SP4, BMAL2, ETV3, HOXB2, JUN, PAX5, NFE2, NKX3-1, ZBTB18
